Gene lists read by software from the paper's tables and supplementary files (Rummagene). Names were converted to human gene symbols, whatever the organism studied; row order is not kept.

Genes (17): AIM2, CIITA, NAIP, NLRC3, NLRC4, NLRC5, NLRP1, NLRP10, NLRP12, NLRP2, NLRP3, NLRP4, NLRP6, NLRP7, NLRX1, NOD1, NOD2
Column: ijms-23-02350.nxml--NLR
Caption: with otitis media: NOD1, NOD 2, and NLR family pyrin domain containing 3 (NLRRP3). (**Table 1**)  NOD-like receptors and their roles in protecting against pathogensNOD1NOD2NLRC3NLRC4NLRC5NLRX1NLRP1NLRP2NLRP3NLRP4NLRP6NLRP7NLRP10NLRP12NAIPNAIP2NAIP5AIM2CIITA

Paper: PMC8879371
